Paper: PMC10567904
Gene lists read by software from the paper's tables and supplementary files (Rummagene). Names were converted to human gene symbols, whatever the organism studied; row order is not kept.

Column: 41598_2023_Article_44237.nxml--Unnamed_0
Caption: 13C-NMR data confirmed the chemical structure of IL-H, IL-CH3 and IL-NO2. Table **4**  13C NMR chemical shift values in ppm of carbon atoms in IL-H, IL-CH3 and IL-NO2C1C2C3C4C5C6C7C8C9C10
Genes (8): C6, C12orf57, C9, C4A, C5, C2, C7, C3
